Source: Rummagene, which extracts columns of genes from supplementary tables. Genes are given as human symbols even where the study used another organism, and not in the table's order.

Genes (15): APOE, CADM2, CALN1, CALU, CTBP2, DPY19L1, EFNA5, EXOC4, FOXO3, HLA-DQB1, IER3, PAX5, PAX8, RPP21, ZNF165
Column: 12944_2020_Article_1257.nxml--Nearest_gene
Caption: with CVDs in observational studies, including moderate-to-vigorous physical activity (MVPA), vigorous physical activity (VPA) [**1**]  Genome-wide association studies and detailed information of single nucleotide polymorphisms used as instrumental variable in the Mendelian randomization analyses of lifestyle factors in relation to cardiovascular diseasesMEF2C-AS2EFNA5LOC105377146CALN1APOEEXOC4HLA-DQB1C7orf72/SPATA48RPP21ZNF165CADM2PAX5CALUFOXO3CTBP2DPY19L1PAX8IER3

Paper: PMC7206776
